Paper: PMC10899210 (part 2 of 25)
Source: Rummagene, which extracts columns of genes from supplementary tables. Genes are given as human symbols even where the study used another organism, and not in the table's order.

Column: 41537_2024_439_MOESM2_ESM.xlsx-Supplementary_Data_File_S1-Unnamed_5
Genes (2459): A2M, ABCA1, ABCA2, ABCA3, ABCB1, ABCC2, ABCE1, ABI1, ABI2, ABI3, ABL1, ABLIM1, ACAT2, ACD, ACE, ACLY, ACP1, ACTA1, ACTA2, ACTB, ACTG1, ACTL6A, ACTL6B, ACTN2, ACVR2A, ADAM15, ADAM19, ADAP1, ADD2, ADGRB1, ADGRL1, ADH1B, ADH4, ADRA1B, ADRA1D, ADRB1, ADRB2, AFDN, AFG3L2, AGR3, AGTPBP1, AGXT, AHCY, AHNAK, AIRIM, AKAP11, AKAP13, AKAP9, AKT1, AKT1S1, AKT2, AKT3, AKTIP, ALB, ALDH7A1, ALDOA, ALK, ALMS1, ALOX5, ALYREF, AMBRA1, AMOTL2, AMZ2, ANAPC1, ANAPC2, ANKH, ANKHD1, ANKHD1-EIF4EBP3, ANLN, AP1M1, AP2M1, AP3B1, AP3B2, AP3D1, AP3M1, AP3S1, AP4M1, APIP, APLP2, APOA1, APOE, APP, APPL1, AR, ARAF, ARFGAP1, ARFGEF1, ARFGEF2, ARG1, ARHGAP32, ARHGAP33, ARHGAP45, ARHGEF1, ARHGEF2, ARHGEF4, ARID2, ARID5A, ARIH2, ARL6IP5, ARMCX5-GPRASP2, ARRB1, ARRB2, ARRDC3, ASCL3, ASH2L, ASNS, ATF3, ATF4, ATF5, ATF7IP, ATG14, ATG3, ATN1, ATP12A, ATP1A1, ATP1A3, ATP1B1, ATP2B2, ATP2B4, ATP5F1A, ATP5F1B, ATP5IF1, ATP6V0A2, ATP6V1B2, ATP7B, ATXN1, ATXN3, ATXN7L1, AURKA, AVPR1A, AXIN1, AXIN2, B2M, B3GALNT2, B3GAT3, B3GNT2, BABAM2, BACE1, BAD, BAG3, BAG5, BAG6, BAIAP2, BARD1, BAZ1B, BBLN, BCAR1, BCAS2, BCAS4, BCCIP, BCL10, BCL2, BCL2L1, BCL2L11, BCL3, BCL6, BCR, BDKRB2, BDNF, BECN1, BEX1, BEX3, BHLHA15, BHLHE41, BICD1, BICD2, BICRAL, BIRC2, BIRC3, BIRC5, BLOC1S1, BLOC1S2, BLOC1S3, BLOC1S4, BLOC1S5, BLOC1S6, BMI1, BMP2K, BOD1L1, BORA, BORCS6, BORCS8, BPGM, BRAF, BRAT1, BRCA1, BRCA2, BRD1, BRD4, BRD7, BRF1, BRI3, BRIX1, BRK1, BSG, BTK, BTNL8, BTRC, BZW2, C1GALT1C1, C1QBP, C4BPB, C7orf25, C8orf33, C8orf44-SGK3, CA14, CABP1, CABP2, CABP5, CABYR, CACNA1C, CACNB3, CACNG2, CALML5, CALR, CAMK1, CAMK2A, CAMK2B, CAMK2D, CAMK2G, CAMK2N1, CAMK4, CAMKK1, CAMSAP3, CAND1, CANX, CAP2, CAPN1, CAPN11, CAPN2, CAPNS1, CARHSP1, CASC3, CASK, CASP3, CASP8, CASP9, CASZ1, CAV1, CAV3, CBFA2T2, CBFA2T3, CBL, CBLB, CBLC, CBX3, CBX4, CC2D2A, CCDC136, CCDC183, CCDC22, CCDC6, CCDC8, CCDC82, CCDC85C, CCDC88A, CCHCR1, CCL7, CCNA2, CCNC, CCND1, CCND3, CCNE1, CCNI, CCT2, CCT4, CD19, CD2, CD244, CD247, CD274, CD2AP, CD36, CD4, CD44, CD48, CD5, CD55, CD74, CD79A, CD79B, CD81, CD8A, CDC20, CDC25A, CDC25B, CDC25C, CDC27, CDC37, CDC42, CDC5L, CDCA8, CDH1, CDH15, CDH2, CDK1, CDK11B, CDK12, CDK14, CDK16, CDK18, CDK19, CDK2, CDK5RAP2, CDK5RAP3, CDK7, CDK8, CDK9, CDKN1A, CDKN1B, CDKN1C, CDKN2A, CDKN2C, CDKN2D, CDX2, CEBPA, CEBPB, CEBPZ, CENPB, CENPE, CEP104, CEP126, CEP128, CEP135, CEP152, CEP162, CEP170, CEP250, CEP290, CEP57, CEP57L1, CEP63, CEP76, CEP89, CEP95, CFAP43, CFLAR, CFTR, CGN, CGNL1, CHAF1A, CHCHD2, CHD3, CHD7, CHEK1, CHFR, CHIA, CHIC2, CHRFAM7A, CHRNA4, CHRNA5, CHRNA7, CHRNB4, CHUK, CIB1, CIB3, CIITA, CIMIP4, CISD2, CIT, CKB, CKM, CKS1B, CLASP1, CLASP2, CLEC11A, CLEC3B, CLIP1, CLK1, CLK2, CLK3, CLNS1A, CLOCK, CLPTM1L, CLTC, CLTCL1, CLU, CMPK1, CNN1, CNOT9, CNTN1, CNTNAP3, CNTRL, CNTROB, COG5, COG6, COG7, COIL, COL8A1, COL9A2, COMMD1, COMMD3-BMI1, COMT, COPE, COPS3, COPS5, COPS7A, COPZ1, COQ9, COX20, COXFA4, COXFA4L3, CPAP, CPLX2, CPS1, CREB1, CREB3L3, CREBBP, CREM, CRIPT, CRK, CRKL, CRTC1, CRX, CRY1, CRY2, CSAD, CSF1, CSF1R, CSF2RB, CSF3R, CSK, CSNK1A1, CSNK1D, CSNK2A2, CSNK2B, CST6, CSTF2, CTBP1, CTBP2, CTDSP1, CTDSP2, CTLA4, CTNNB1, CTNNBIP1, CTNND1, CTNND2, CTSB, CUL1, CUL2, CUL3, CUL4A, CUL7, CWF19L2, CXCR2, CXCR4, CXXC1, CYFIP1, CYFIP2, CYLD, CYP2C18, CYP2C8, DAB1, DAB2IP, DACT1, DAG1, DAO, DAP3, DAPK1, DAXX, DAZAP2, DBI, DCAF1, DCAF13, DCAF7, DCC, DCLRE1A, DCP2, DCTN1, DCTN2, DCTN3, DCUN1D1, DDB1, DDIT4, DDX20, DDX21, DDX5, DDX54, DDX6, DEAF1, DEF6, DEFA1, DEFA1B, DEGS1, DEPTOR, DERL1, DGCR6, DGCR6L, DGUOK, DHX34, DHX36, DHX9, DIAPH1, DIS3L2, DISC1, DLC1, DLG1, DLG2, DLG3, DLG4, DLGAP1, DLGAP2, DLGAP3, DLGAP4, DLK1, DLL1, DLL4, DMD, DMRT3, DMTN, DMWD, DNAAF2, DNAAF5, DNAJA1, DNAJB1, DNAJC13, DNAJC7, DNM1L, DNMT1, DNMT3L, DNTTIP2, DOCK7, DOK1, DOK3, DOK4, DOK5, DPF3, DPPA4, DPY30, DPYSL2, DPYSL3, DRC12, DRC9, DRD2, DRD3, DSCAML1, DSE, DST, DTL, DTNA, DTNB, DTNBP1, DUSP19, DUSP22, DUSP9, DYNC1H1, DYNC1I1, DYNLL1, DYNLL2, DYRK1A, DYRK1B, DZIP3, E2F1, EAF1, ECD, ECSIT, EDA, EDEM1, EED, EEF1A1, EEF1A2, EEF1B2, EEF1G, EEF2, EFNB2, EFS, EFTUD2, EGF, EGFL7, EGFR, EHMT2, EIF1AX, EIF2A, EIF2B1, EIF2B2, EIF2B4, EIF2B5, EIF2S2, EIF2S3, EIF3B, EIF3C, EIF3E, EIF3F, EIF3H, EIF4A1, EIF4B, EIF4E, EIF4E2, EIF4E3, EIF4EBP1, EIF5, EIF5A2, EIPR1, ELAVL1, ELMO1, ELOA, ELOC, ELOVL7, EMD, EML3, ENKD1, ENO1, ENO2, ENTPD6, ENTR1, ENTREP1, EP300, EPAS1, EPB41, EPB41L1, EPB41L2, EPB41L3, EPHA3, EPHA4, EPHA8, EPHB2, EPHB3, EPHB6, EPN1, EPN2, EPPK1, EPS15, EPSTI1, ERAP1, ERBB2, ERBB3, ERBB4, ERBIN, ERG28, ERMP1, ERRFI1, ESR1, ESR2, EVC2, EVL, EWSR1, EXO1, EXOC1, EXOC2, EXOC3, EXOC4, EXOC5, EXOC6, EXOC6B, EXOC7, EXOC8, EXOSC1, EXOSC4, EXTL3, EYA1, EZH2, EZR, FADD, FAF2, FAH, FAM110C, FAM124A, FAM124B, FAM131C, FAM133A, FAM13B, FAM187B, FAM193B, FAM234B, FAM53C, FAM91A1, FAM9B, FAN1, FANCA, FARSA, FAS, FASLG, FASN, FBLN1, FBN3, FBXL12, FBXO15, FBXO2, FBXO22, FBXO4, FBXO41, FBXO45, FBXO6, FBXW11, FBXW4, FBXW7, FCGR2A, FCGRT, FEN1, FERD3L, FERMT2, FEZ1, FEZ2, FGF2, FGFR1, FGFR2, FHL1, FIBP, FIRRM, FKBP14, FKBP1A, FKBP5, FKBP8, FLAD1, FLNA, FLNB, FLOT1, FLOT2, FLT1, FN1, FNBP4, FOXG1, FOXJ2, FOXM1, FOXO1, FOXO3, FOXO4, FOXP1, FOXP2, FOXP3, FRAT1, FRAT2, FRK, FRMD5, FRMD6, FRS2, FRS3, FRYL, FTH1, FURIN, FUS, FXR2, FXYD7, FYB1, FYN, FZD1, FZD4, FZD5, FZD7, FZR1, G6PD, GAB2, GAB3, GABBR1, GABBR2, GADD45A, GADD45B, GALNT11, GAN, GAPDH, GATA1, GATA2, GATAD2B, GBP2, GCDH, GDA, GDNF, GEM, GEMIN4, GEMIN7, GET4, GFAP, GFI1B, GFRA1, GGA1, GGA2, GGA3, GIPC1, GJB5, GLI1, GLI2, GLI3, GLMN, GLP1R, GLRX3, GLUL, GNA11, GNA15, GNAI1, GNAI2, GNAI3, GNAO1, GNAQ, GNAZ, GNB1, GNB2, GNB3, GNB5, GNG10, GNG2, GNPTAB, GOLGA2, GOLGA3, GOLGA8F, GOLGA8G, GOPC, GORASP2, GP6, GPHN, GPR39, GPRASP1, GPRASP2, GPRIN2, GRAP2, GRB10, GRB2, GREM1, GRIA1, GRIA2, GRIA4, GRID2, GRIN1, GRIN2A, GRIN2B, GRIN2D, GRIN3A, GRIP1, GRIPAP1, GRK5, GRM5, GSE1, GSK3A, GSK3B, GSPT1, GSS, GSTA1, GTF2B, GTF2F1, GTF3C1, GTF3C5, GUCY1A2, GYS1, H2AC20, H2AX, H2BC21, H2BC5, H3-3A, H3-3B, H3-4, H3C1, H3C10, H3C11, H3C12, H3C13, H3C14, H3C15, H3C2, H3C3, H3C4, H3C6, H3C7, H3C8, H4C1, H4C11, H4C12, H4C13, H4C14, H4C15, H4C16, H4C2, H4C3, H4C4, H4C5, H4C6, H4C8, H4C9, HAND1, HAND2, HAP1, HAT1, HAUS1, HAX1, HBB, HBP1, HCFC1, HCRTR1, HDAC1, HDAC2, HDAC3, HDAC4, HDAC5, HDAC6, HDAC7, HDAC9, HDX, HEATR1, HEATR6, HECW2, HERC5, HEXIM2, HFE, HIC1, HIF1A, HIGD1A, HIPK2, HIVEP2, HK1, HLA-A, HLA-B, HLA-C, HLA-DPA1, HLA-DPB1, HLA-DQA2, HLA-DQB1, HLA-DRA, HLA-DRB3, HLA-DRB4, HLA-DRB5, HLA-E, HMGB3, HMOX1, HNF1A, HNRNPA1, HNRNPA2B1, HNRNPA3, HNRNPC, HNRNPD, HNRNPK, HNRNPL, HOMER1, HOMER3, HOOK1, HOXA2, HOXB5, HS6ST1, HSD17B8, HSF1, HSP90AA1, HSP90AB1, HSPA1A, HSPA1B, HSPA4, HSPA5, HSPA8, HSPA9, HSPB1, HSPB7, HSPD1, HSPE1, HTATSF1, HTR2A, HTR6, HTRA1, HTT, HUWE1, IBTK, ID1, ID2, ID3, ID4, IFI16, IFIT3, IFIT5, IFITM3, IFT20, IFT54, IGF1R, IGF2BP1, IGSF21, IGSF8, IKBKB, IKBKE, IKBKG, IKZF3, IKZF4, IL13RA2, IL16, IL1B, IL24, IL2RB, IL7R, ILF2, ILK, ILKAP, IMMT, IMPDH2, ING1, ING4, ING5, INS, INTS4, INTS5, INTS7, IPO13, IPO5, IPO8, IQCB1, IQGAP1, IQGAP2, IQSEC1, IRAG2, IRAK1, IRAK3, IRAK4, IRF3, IRGM, IRS1, IRS2, IRS4, ISOC1, ITCH, ITGA4, ITGB3, ITGB4, ITIH3, ITIH5, ITK, ITLN1, ITM2C, ITPR1, ITPR3, ITPRID2, ITSN1, JADE1, JAK1, JAK2, JAKMIP1, JMJD1C, JUN, JUP, KALRN, KANSL1, KAT2A, KAT2B, KAT5, KAT6A, KAT8, KCNA2, KCNA4, KCNA5, KCNA6, KCNAB3, KCNC1, KCNH2, KCNJ12, KCNJ2, KCNJ4, KCNJ6, KCNK15, KCNK3, KCNK9, KCNQ5, KCTD14, KDM1A, KDM5B, KDR, KHDRBS1, KHSRP, KIAA0232, KIAA0408, KIAA0930, KIAA1191, KIAA1549, KIAA2013, KIDINS220, KIF11, KIF1B, KIF1C, KIF23, KIF2C, KIF3A, KIF3C, KIF5A, KIF5B, KIFAP3, KIFC3, KIR3DL1, KIR3DS1, KIT, KLC1, KLC2, KLC3, KLC4, KLF2, KLF5, KLHL12, KLHL20, KLHL3, KLHL32, KLK9, KLRD1, KMT5A, KPNB1, KRABD3, KRIT1, KRT10, KRT18, KRT31, KRT40, KRTAP5-9, KSR1, KTN1, KXD1, L1CAM, LAMC2, LAMTOR2, LARGE2, LARP1, LARS1, LASP1, LAT, LATS2, LBP, LCA5, LCAT, LCK, LCOR, LCP2, LDHA, LDHD, LDLR, LEF1, LEMD3, LENG1, LGALS14, LGALS3, LGALS8, LGALSL, LGMN, LILRB1, LILRB2, LIMA1, LIMK1, LIMK2, LIN7A, LIN7B, LINGO1, LITAF, LLGL2, LMNA, LMO1, LMO3, LMO4, LMO7, LNPEP, LNX1, LONP1, LOXL4, LPCAT1, LPXN, LRATD2, LRIF1, LRP1, LRP2, LRP6, LRP8, LRRK2, LSM3, LSM8, LSR, LTB4R2, LTN1, LUC7L2, LYL1, LYN, LYPD3, LYST, LZTS2, MACF1, MAD1L1, MAD2L1, MAD2L1BP, MAD2L2, MAF1, MAG, MAGEA1, MAGEA11, MAGI2, MAGI3, MAGOHB, MAML1, MAML2, MAML3, MAP1A, MAP1B, MAP2, MAP2K1, MAP2K4, MAP2K7, MAP3K1, MAP3K10, MAP3K11, MAP3K12, MAP3K13, MAP3K2, MAP3K20, MAP3K3, MAP3K4, MAP3K5, MAP3K7, MAP3K8, MAP4, MAPK1, MAPK11, MAPK12, MAPK13, MAPK14, MAPK15, MAPK3, MAPK6, MAPK7, MAPK8, MAPK8IP1, MAPK8IP2, MAPK8IP3, MAPK9, MAPKAP1, MAPKAPK2, MAPKAPK5, MAPKBP1, MAPRE1, MAPT, MARK1, MARK2, MARK3, MARK4, MASP1, MAST1, MAST2, MAST3, MATN3, MATR3, MAX, MAZ, MBOAT7, MBP, MCAM, MCFD2, MCL1, MCM2, MCTS1, MDH1, MDK, MDM2, MDM4, MDN1, MED1, MED10, MED11, MED12, MED13, MED13L, MED14, MED15, MED16, MED17, MED18, MED19, MED20, MED21, MED22, MED23, MED24, MED25, MED26, MED27, MED28, MED29, MED30, MED31, MED4, MED6, MED7, MED8, MED9, MEFV, MELK, MEMO1, MEN1, MEOX2, MEST, MET, METAP2, METTL1, MEX3B, MEX3C, MEX3D, MFAP1, MGAT1, MIB2, MICAL1, MICU2, MID1IP1, MITF, MKNK1, MKNK2, MKRN3, MLLT10, MLST8, MLX, MLXIP, MLXIPL, MMP2, MMP3, MMP7, MMRN1, MMS19, MNT, MOB1A, MPC2, MPDZ, MPP1, MPPED1, MRC2, MRFAP1L1, MRPL10, MRPL28, MRPS15, MRPS2, MRPS22, MRPS27, MRPS31, MRTFA, MS4A2, MSH2, MSL2, MSN, MSRA, MST1R, MT-CO2, MTA2, MTA3, MTCH1, MTCP1, MTF2, MTHFR, MTOR, MTRF1L, MUC1, MUL1, MVP, MXD1, MYC, MYCBP2, MYH10, MYH11, MYH6, MYH7, MYH9, MYO18A, MYO19, MYO1C, MYO1E, MYO5A, MYO5B, MYO5C, MYOCD, MYOD1, MYOG, NADK, NANOG, NAT9, NAV1, NBN, NBR1, NCAM1, NCAN, NCBP1, NCF1, NCK1, NCK2, NCKAP1, NCOA1, NCOA2, NCOA3, NCOA4, NCOA6, NCOR1, NCOR2, NCS1, NCSTN, NDC80, NDE1, NDEL1, NDFIP2, NDUFA9, NDUFB10, NDUFB9, NEBL, NEDD4, NEDD4L, NEDD8, NEDD9, NEFM, NEK1, NEK2, NEK4, NEK6, NEK9, NETO2, NEU4, NEUROD1, NEUROG1, NF2, NFATC1, NFATC2, NFE2L1, NFE2L2, NFE2L3, NFKB1, NFKBIA, NFKBIB, NGFR, NHERF1, NHP2, NHS, NID1, NID2, NIN, NINL, NKAP, NKD2, NKX3-1, NLGN3, NLK, NLRP2, NME3, NME7, NMT1, NOL9, NOLC1, NONO, NOS1, NOS1AP, NOS2, NOS3, NOSIP, NOTCH1, NOTCH2, NOTCH3, NOTCH4, NPHS1, NPM1, NPM3, NR0B2, NR1I3, NR2F1, NR3C1, NR4A1, NR4A2, NRBF2, NRBP1, NRDC, NRG1, NRIP1, NSD3, NSF, NSFL1C, NT5E, NTN1, NTRK1, NTRK2, NTRK3, NUB1, NUCB1, NUCLEOLIN, NUDC, NUDT10, NUDT6, NUF2, NUFIP1, NUP160, NUP50, OARD1, OBSL1, OFD1, OGA, OGFOD1, OGT, OLFML3, OMG, OPA3, OPTN, ORC4, OSBPL3, OSBPL5, OSBPL9, OSGIN1, OTUD4, OXNAD1, P4HA3, P4HB, PA2G4, PABIR1, PABPC5, PAFAH1B1, PAFAH1B2, PAG1, PAICS, PAK1, PAK2, PAK4, PALM2AKAP2, PAM16, PAN2, PAPOLA, PARD3, PARD6A, PARD6B, PARD6G, PARP1, PATE1, PATJ, PAX6, PBLD, PBRM1, PCBD1, PCBP1, PCDHA4, PCDHA6, PCF11, PCK1, PCMT1, PCNA, PCNT, PCNX4, PCSK9, PCYT2, PDCD4, PDCD7, PDE3A, PDE3B, PDE4B, PDE4D, PDGFRB, PDHB, PDIA3, PDIA4, PDK1, PDK2, PDZD11, PDZK1, PEA15, PEBP1, PECAM1, PELP1, PFAS, PFKFB1, PFKFB2, PFKFB4, PFKM, PGAP1, PGGT1B, PGK1, PHAF1, PHB1, PHB2, PHGR1, PHLPP1, PI4K2B, PI4KA, PIAS1, PIAS2, PIAS3, PIAS4, PICK1, PIGU, PIK3C3, PIK3CA, PIK3CB, PIK3CG, PIK3R1, PIK3R2, PIK3R3, PIK3R4, PIM1, PIM2, PIN1, PINK1, PITPNA, PKN1, PKN2, PKP2, PLAAT4, PLAGL2, PLAUR, PLCB1, PLCG1, PLCG2, PLD2, PLEKHA6, PLEKHN1, PLEKHO1, PLEKHO2, PLP1, PLPBP, PLS3, PLSCR1, PLTP, PLXNA1, PLXNB1, PLXNB3, PML, PMS2, PNISR, PNLIP, PNP, PNRC1, PNRC2, POLL, POLR1A, POLR1C, POLR2A, POLR2D, POLR2E, POLR3H, POMGNT2, POMT1, PON2, POT1, POU2F1, POU5F1, POU5F1B, PPA2, PPARG, PPARGC1A, PPARGC1B, PPIA, PPIL1, PPL, PPM1A, PPM1B, PPM1E, PPP1CA, PPP1CB, PPP1CC, PPP1R13B, PPP1R18, PPP1R1B, PPP1R2, PPP2CA, PPP2R1A, PPP2R2A, PPP2R5D, PPP3CA, PPP3CC, PPP3R1, PPP4R1, PPP4R3B, PPP5C, PRAG1, PRAM1, PRDM6, PRDX2, PRDX6, PREX1, PREX2, PRG2, PRICKLE3, PRKAA1, PRKAA2, PRKAB2, PRKACA, PRKAR1A, PRKAR2A, PRKCA, PRKCB, PRKCD, PRKCE, PRKCG, PRKCH, PRKCI, PRKCQ, PRKCZ, PRKD1, PRKDC, PRKN, PRMT1, PRMT2, PRPF8, PRPSAP1, PRPSAP2, PRR20A, PRR20B, PRR20C, PRR20D, PRR20E, PRSS50, PSAP, PSEN1, PSMA1, PSMA3, PSMA7, PSMB2, PSMB4, PSMB8, PSMC1, PSMC3IP, PSMC5, PSMD1, PSME3, PSME3IP1, PSMG2, PTEN, PTGDS, PTGER3, PTGS1, PTGS2, PTH1R, PTK2, PTK2B, PTMA, PTPN11, PTPN14, PTPRC, PTPRE, PTPRF, PTPRN, PTPRS, PTPRZ1, PXN, QKI, QPCTL, RAB11A, RAB11FIP1, RAB11FIP2, RAB1A, RAB3D, RAB3GAP1, RAB3GAP2, RAB5C, RABEP1, RABGAP1, RABIF, RAC1, RACK1, RAD18, RAD21, RAD52, RAE1, RAF1, RAI1, RAI14, RALA, RAN, RANBP9, RAP1A, RAP1GAP, RAP1GAP2, RAP1GDS1, RAP2A, RAPGEF2, RARA, RARB, RARG, RASAL3, RASD1, RASGRF1, RASL10B, RASSF1, RASSF2, RASSF7, RASSF8, RBBP5, RBFOX2, RBM10, RBM39, RBM7, RBMY1A1, RBMY1D, RBPJ, RBSN, RBX1, RCAN1, RCAN2, RCAN3, RCBTB2, RCHY1, RCN2, RCOR1, RDH11, RDX, RECK, REEP1, REEP4, REL, RELA, RELB, RELN, REM1, RETREG3, REXO4, RFX6, RGCC, RGS12, RGS2, RGS3, RGS4, RHEB, RHEBL1, RHOBTB3, RICTOR, RIF1, RIGI, RIMS1, RIMS2, RIN1, RNF11, RNF115, RNF130, RNF138, RNF14, RNF180, RNF2, RNF220, RNF32, RNF43, RNF5, RNF8, RNPS1, ROBO2, ROGDI, RORB, RP2, RPE, RPF2, RPGR, RPGRIP1L, RPH3A, RPIA, RPL10, RPL10A, RPL13, RPL18A, RPL23, RPL23A, RPL26, RPL28, RPL30, RPL36AL, RPL38, RPL4, RPL5, RPL6, RPLP0, RPLP1, RPS10, RPS11, RPS13, RPS18, RPS2, RPS24, RPS3, RPS4X, RPS6, RPS6KA1, RPS6KA3, RPS6KA5, RPS6KA6, RPS6KB1, RPS6KB2, RPS8, RPTOR, RRAGB, RRAGC, RRAGD, RSPH14, RSU1, RTN4, RTN4IP1, RTRAF, RUBCN, RUNX1, RUNX1T1, RUSC2, RUVBL1, RUVBL2, RWDD2B, RXRA, RXRB, RYBP, RYK, RYR2, S100A14, S100A4, S100A8, S1PR1, SAAL1, SACK1D, SACK1G, SACK1H, SAMSN1, SAP30BP, SAP30L, SAV1, SCARA3, SCARB1, SCN1B, SCN2A, SCN2B, SCN4A, SCN5A, SCNN1B, SCOC, SCPEP1, SDC1, SDC3, SDC4, SDCBP, SEC61B, SEH1L, SELENOS, SELPLG, SEMA4C, SENP3, SERF2, SERPINB5, SERPINH1, SERTAD4, SETD1A, SETD1B, SETDB1, SF3B1, SFN, SFPQ, SFR1, SFXN3, SGF29, SGK1, SGK3, SGSM3, SGTB, SH2B2, SH2D1A, SH3BP4, SH3KBP1, SH3RF1, SHANK1, SHANK3, SHC1, SHC2, SHD, SHFL, SHMT2, SHROOM2, SIAE, SIAH1, SIAH2, SIGLEC9, SIK2, SIK3, SIN3A, SIN3B, SIRT1, SIRT6, SIRT7, SIT1, SKAP1, SKAP2, SKI, SKP2, SLA, SLAMF1, SLC1A1, SLC25A11, SLC25A16, SLC25A23, SLC25A41, SLC25A6, SLC27A4, SLC30A4, SLC35B2, SLC38A10, SLC39A3, SLC4A1AP, SLC67A1, SLC6A3, SLC8A1, SLC8A2, SLC9A3, SMAD1, SMAD2, SMAD3, SMAD4, SMAD7, SMARCA1, SMARCA2, SMARCA4, SMARCAD1, SMARCB1, SMARCC1, SMARCC2, SMARCD1, SMARCE1, SMC1A, SMC2, SMC3, SMCP, SMN1, SMN2, SMOC1, SMPD2, SMURF2, SMYD2, SNAI1, SNAI2, SNAP29, SNAPIN, SNCA, SNCAIP, SNCB, SNRNP200, SNRNP70, SNRPD1, SNRPD2, SNRPE, SNTA1, SNTB2, SNW1, SNX6, SNX7, SOCS1, SORBS2, SORBS3, SOS1, SOX10, SOX9, SP1, SP4, SP7, SPACA1, SPAG5, SPATA2, SPATC1L, SPG21, SPHK1, SPHK2, SPICE1, SPIN1, SPINDOC, SPINT2, SPN, SPP1, SPRYD3, SPTAN1, SPTB, SPTBN1, SPTBN4, SPTLC1, SPTLC2, SQSTM1, SRA1, SRC, SREBF1, SREBF2, SRGAP2, SRGAP3, SRI, SRPK1, SRPK2, SRPRB, SRR, SRRM2, SRSF1, SRSF2, SRSF4, SRSF6, SRSF7, SRSF8, SS18L1, SSC5D, ST13, ST14, ST8SIA2, ST8SIA3, ST8SIA4, STAMBPL1, STAR, STAT1, STAT3, STAT5A, STAU1, STK11, STK16, STK24, STK26, STK3, STK38, STK39, STK4, STN1, STOML2, STRAP, STUB1, STX11, STX18, STX1A, STX2, STX3, STX5, STX8, SULT4A1, SUMO1, SUPT3H, SUSD4, SUV39H1, SUZ12, SYBU, SYK, SYN1, SYN2, SYN3, SYNCRIP, SYNE1, SYNE4, SYNGAP1, SZT2, TAB2, TAB3, TAC3, TACC1, TADA2A, TADA3, TAF15, TAF1D, TAF7, TAF9, TAL1, TAL2, TAMALIN, TANC1, TARS1, TBC1D1, TBC1D3F, TBC1D4, TBC1D7, TBC1D7-LOC100130357, TBCB, TBK1, TBP, TCAP, TCEA2, TCEAL5, TCF12, TCF21, TCF24, TCF3, TCF4, TCF7L2, TCL1A, TCL1B, TCOF1, TCP1, TCTN2, TCTN3, TDG, TEAD2, TEDC2, TEKT4, TELO2, TERF1, TERF2, TERF2IP, TERT, TEX11, TEX35, TFB1M, TFCP2, TFDP2, TFF1, TFIP11, TGFA, TGFB1, TGFB1I1, TGM1, TGM2, TGOLN2, THEM4, THRA, THRSP, THY1, TIAM1, TIAM2, TIMM29, TINF2, TJP1, TLE1, TLE3, TLE5, TLK1, TLK2, TLX2, TM2D3, TMEM132A, TMEM164, TMEM17, TMEM181, TMEM185A, TMEM205, TMEM216, TMEM39B, TMEM44, TMEM63B, TMEM67, TMOD3, TMTC3, TMTC4, TNF, TNFAIP3, TNFAIP8, TNFRSF1A, TNFSF11, TNIK, TNK1, TNK2, TNKS, TNNT1, TOM1L1, TOMM20, TOMM40, TONSL, TOP2A, TOPBP1, TP53, TP53BP2, TPH1, TPM1, TPM2, TPM3, TPM4, TPPP, TPR, TRA2B, TRABD, TRAF1, TRAF2, TRAF3, TRAF4, TRAF6, TRAF7, TRAK2, TRAM1, TRAPPC2L, TRAT1, TRHDE, TRIB1, TRIB3, TRIM13, TRIM15, TRIM2, TRIM21, TRIM24, TRIM27, TRIM28, TRIM29, TRIM32, TRIM33, TRIM59, TRIM74, TRIM9, TRIO, TRIP11, TRIP13, TRIP4, TRIP6, TRMT61A, TRPC1, TRPC3, TRPC6, TRPM7, TRPV4, TRRAP, TSACC, TSC1, TSC2, TSC22D3, TSHZ3, TSNARE1, TSNAX, TSPAN1, TSPAN18, TSPOAP1, TSSC4, TSSK3, TSSK6, TTBK1, TTC1, TTC28, TTC3, TTI1, TTR, TUBA1A, TUBA1B, TUBA3E, TUBA4A, TUBB, TUBB1, TUBB2A, TUBB2B, TUBB4B, TUBG1, TUBGCP2, TUBGCP4, TWF2, TWIST1, TWIST2, TWNK, TXK, TXLNB, TXNDC9, TXNL4B, TYK2, TYRO3, U2AF2, UBA7, UBC, UBE2D1, UBE2I, UBE2R2, UBE3A, UBE4B, UBFD1, UBL4A, UBQLN1, UBQLN4, UBR1, UBR5, UBTF, UBXN1, UBXN2B, UBXN6, UCHL1, UFM1, UHRF2, ULK1, ULK2, UNC119, UPF3A, UQCRQ, USF1, USHBP1, USP11, USP14, USP15, USP18, USP22, USP33, USP4, USP43, USP46, USP48, USP6NL, USP8, USP9X, UTP23, UTRN, UVRAG, UVSSA, UXS1, VAC14, VAMP8, VARS1, VASP, VAV1, VAV2, VCAM1, VCL, VCP, VDAC1, VDR, VEGFA, VHL, VIM, VKORC1, VLDLR, VPS16, VPS28, VPS50, VPS51, VPS53, VRK2, VSIG2, VSIG4, VTA1, VTI1B, WAC, WAS, WASF1, WASF2, WASHC1, WASHC3, WBP11, WBP2, WDFY3, WDR11, WDR20, WDR47, WDR5, WDR6, WDR62, WDR82, WIPI1, WNK1, WNK4, WNT3A, WSB1, WWC1, WWP1, WWTR1, XIAP, XPNPEP1, XPO1, XPO6, XRCC5, XRCC6, XRN2, YAP1, YBX1, YBX3, YEATS4, YES1, YJU2, YTHDC1, YWHAB, YWHAE, YWHAG, YWHAH, YWHAQ, YWHAZ, ZAP70, ZBTB17, ZBTB33, ZBTB7A, ZC3H13, ZC3H14, ZC3HAV1, ZDHHC17, ZDHHC23, ZDHHC24, ZDHHC8, ZFP36, ZFP36L1, ZFP36L2, ZFPM1, ZHX1, ZIC2, ZNF124, ZNF135, ZNF197, ZNF227, ZNF251, ZNF398, ZNF417, ZNF490, ZNF512B, ZNF558, ZNF587, ZNF691, ZNF746, ZNF804A, ZNF839, ZNFX1, ZNHIT3, ZPR1, ZSCAN26, ZSCAN32, ZW10, ZWINT, ZZEF1

Column: 41537_2024_439_MOESM2_ESM.xlsx-Supplementary_Data_File_S5-Unnamed_1
Genes (1419): AAR2, AARS1, AATF, ABCB9, ABL1, ACAA2, ACLY, ACP1, ACTA2, ACTB, ACTC1, ACTN1, ACTR2, ACVR2A, ACVR2B, ADAM12, ADRA1D, AFF1, AGO2, AGO4, AHR, AHSA1, AIMP2, AKAP1, AKAP4, AKT1, AKT2, AKT3, ALAD, ALAS1, ALB, ALDH1L2, ALDH8A1, ALOX12, ALX1, ALX4, AMFR, ANXA11, ANXA5, ANXA7, AOX1, AP1M1, AP1M2, AP2A1, AP2M1, APBB1, APC, APLP2, APOB, APOBEC3C, APP, AR, ARAF, AREL1, ARHGAP32, ARHGEF5, ARNT, ASB10, ASB12, ASB14, ASB17, ASF1A, ASF1B, ASH1L, ASNS, ASPM, ATF1, ATF3, ATF4, ATL3, ATM, ATN1, ATP1A1, ATP1B1, ATP5F1C, ATP5PB, ATP6V1D, ATR, ATXN1, ATXN1L, AURKA, AZI2, BAG2, BAG3, BAG6, BANP, BARD1, BATF, BATF2, BATF3, BCAR1, BCL10, BCL3, BCL6, BCL7B, BCOR, BCR, BDNF, BECN1, BGN, BIK, BLMH, BLNK, BMI1, BMP4, BMPER, BMPR1A, BMPR1B, BMPR2, BMX, BPGM, BRCA1, BTRC, BUB1, C1D, C22orf39, C8orf33, C9orf78, CA14, CABIN1, CACYBP, CALCRL, CALR, CALU, CAMTA2, CAND1, CAPNS2, CAPZA2, CARD8, CARM1, CASK, CASP8, CASQ2, CAV1, CAVIN1, CBFA2T2, CBL, CBLB, CBLC, CBX4, CBX6, CCBE1, CCDC172, CCDC22, CCDC8, CCDC85B, CCHCR1, CCN4, CCNA1, CCNA2, CCNC, CCNDBP1, CCT3, CCT4, CCT5, CCT6A, CCT6B, CCT7, CCT8, CD244, CD274, CD4, CD63, CD7, CD74, CD81, CD82, CD93, CDA, CDC34, CDC42, CDC42BPA, CDC5L, CDCA5, CDH5, CDK1, CDK19, CDK2, CDK4, CDK8, CDKN1A, CDKN2A, CDKN2B, CDR2, CDT1, CEBPB, CEBPD, CEBPZ, CENPA, CEP170, CEP57, CEP63, CEP70, CEP76, CFL1, CFLAR, CFTR, CHAF1A, CHCHD10, CHD8, CHEK1, CHEK2, CHMP2A, CHMP4A, CHRDL2, CHST8, CHTF8, CHUK, CIAPIN1, CIRSR, CISD3, CLDND1, CLIC4, CLN3, CLN5, CLTA, CLTB, CLTC, CLTCL1, CNBP, CNN2, CNN3, CNOT2, CNOT6L, CNTRL, COL1A1, COL1A2, COL2A1, COL4A2, COL4A3, COMMD4, COP1, COPS5, COPS6, COQ9, CORO2A, COX6B1, COXFA4, COXFA4L3, CREBBP, CRK, CRKL, CRY2, CSF2RB, CSK, CSNK1D, CSNK2A1, CSNK2A2, CSRP1, CTBP1, CTBP2, CTDP1, CTDSPL2, CTNNB1, CTR9, CTSL, CUL1, CUL2, CUL3, CUL4B, CUL7, CYLD, DAB1, DAG1, DBN1, DBNL, DCC, DCK, DCP1A, DCP2, DDIT3, DDX1, DDX17, DDX19B, DDX20, DDX24, DDX39A, DDX3X, DDX5, DDX56, DDX6, DENR, DEUP1, DGCR6L, DGCR8, DHCR24, DHX16, DHX34, DHX9, DLD, DLST, DLX3, DMPK, DMWD, DNAJA2, DNAJB4, DNASE1, DNM2, DNMT3L, DOCK1, DOCK2, DOK1, DOK2, DPP9, DROSHA, DTD1, DTNBP1, DUS3L, DUSP19, DYRK2, E2F1, E2F4, E2F8, EBNA1BP2, EDC3, EDC4, EEF1A1, EEF1A2, EEF1D, EEF2, EEF2K, EFNB2, EGFR, EGLN1, EGLN2, EGLN3, EGR1, EHBP1, EHD1, EHD2, EHD3, EHMT1, EHMT2, EIF2AK3, EIF3B, EIF3F, EIF4A1, EIF4A3, EIF4B, EIF4E, EIF4E2, EIF4EBP1, EIPR1, ELAVL1, ELMO2, ELN, EMD, ENO1, EP300, EPAS1, EPHA3, EPHB4, EPHB6, EPN1, EPN3, EPOR, EPRS1, EPS15, ERBB2, ERBB3, ERCC2, ERH, ERP44, ERRFI1, ESR1, ESR2, ESRRB, ETV4, ETV6, EVL, EWSR1, EXOC1, EXOC3, EXOC4, EXOC7, EZH2, F2, FAAP100, FAF1, FAM13C, FAM162A, FANCI, FANK1, FAS, FBN1, FBN2, FBXO11, FBXO22, FBXO25, FBXO28, FBXO6, FBXW11, FBXW7, FBXW8, FHL2, FHL3, FKBP15, FKBP1A, FKBP6, FLII, FLNB, FLT1, FLT4, FN1, FOS, FOSB, FOSL1, FOSL2, FOXA1, FOXE1, FOXH1, FOXK2, FOXL1, FOXL2, FOXP1, FOXS1, FRS2, FSCN1, FSIP1, FUBP1, FUBP3, FUS, FXYD1, FYN, GAB1, GAB2, GADD45G, GAK, GAPDH, GATA1, GATA4, GATC, GC, GDF3, GGA1, GID8, GIT1, GIT2, GNAI1, GNAI3, GNAQ, GOLGA2, GOLPH3, GORAB, GP1BB, GP6, GPHA2, GPS2, GRB10, GRB2, GRIK2, GRN, GSK3A, GSK3B, GSTP1, GTF2A1, GTF2B, GTSE1, H2AC18, H2BC21, H3-3A, H3-3B, H3C1, H3C14, H4C1, H4C14, H4C6, HADHA, HARS1, HCFC1, HCLS1, HDAC1, HDAC10, HDAC2, HDAC3, HDAC4, HDAC5, HDAC6, HDAC7, HDGF, HECW2, HERC2, HERC5, HIF1A, HINFP, HIP1R, HIPK1, HIPK2, HIPK3, HIRA, HIRIP3, HLA-B, HLA-C, HLA-DMA, HLA-DMB, HLA-DRA, HLA-DRB1, HLA-DRB5, HMBOX1, HMGA1, HNF1A, HNF4A, HNRNPA1, HNRNPA2B1, HNRNPAB, HNRNPC, HNRNPD, HNRNPH1, HNRNPH2, HNRNPR, HNRNPU, HNRNPUL1, HOXA7, HOXD4, HP, HR, HSF1, HSP90AA1, HSP90AB1, HSPA1A, HSPA1L, HSPA4, HSPA5, HSPA8, HSPB1, HSPB2, HTR3C, HTT, HUWE1, ICE2, ID1, ID2, ID3, IDH1, IDH3A, IDH3B, IFI16, IFNAR1, IGBP1, IGF1, IGF1R, IGF2, IGFALS, IGFBP5, IKBKB, IKBKE, IKBKG, IKZF1, IL9R, ILF3, ILK, IMMT, INPP5D, INPP5K, INSR, INTS14, IPO13, IQGAP1, IRAK1, IRAK4, IRF1, IRF3, IRF5, IRF7, IRS4, ISG15, ITGA4, ITGAV, ITGB1, ITGB3, ITPR3, ITSN2, JARID2, JDP2, JPH3, JUN, JUNB, KAT2B, KAT5, KCNMA1, KCNRG, KDM1A, KDM2B, KDM6A, KDR, KHDRBS1, KHSRP, KIDINS220, KIF11, KIF15, KIF21B, KIF5B, KIFC3, KIT, KLF5, KLF8, KLK11, KLK5, KMT2E, KPNB1, KRABD4, KRT15, KRT19, KRT31, KRT40, KRTAP10-3, KRTAP10-8, KRTAP4-12, L3MBTL3, LAGE3, LATS1, LATS2, LCK, LDOC1, LGALS3, LGR4, LIMA1, LIMK2, LIN28A, LINGO1, LIPH, LMNA, LMTK1, LNPEP, LNX1, LNX2, LOXL1, LRIG1, LRPAP1, LRRK2, LRRTM2, LTBP1, LTBP4, LURAP1L, LYN, LZTR1, LZTS2, MACF1, MAEL, MAG, MAGEA11, MAGEA6, MAGED1, MAN2A2, MAP1LC3A, MAP1LC3B, MAP1LC3C, MAP2, MAP4K1, MAP4K5, MAPK1, MAPK11, MAPK12, MAPK13, MAPK14, MAPK15, MAPK3, MAPK6, MAPK8, MAPK8IP2, MAPK9, MAPKAPK2, MAPKAPK3, MAPKAPK5, MAPRE1, MAPRE2, MAT2B, MAVS, MBIP, MBOAT1, MBP, MCM2, MCM3, MDFI, MDM2, MED1, MED10, MED11, MED12, MED13, MED14, MED15, MED16, MED17, MED18, MED19, MED20, MED21, MED23, MED24, MED25, MED26, MED27, MED28, MED29, MED4, MED6, MED7, MED8, MED9, MEF2A, MEF2D, MEIS2, MEOX2, METAP2, MFAP2, MID2, MINK1, MKNK2, MLH1, MLLT6, MLST8, MMS19, MORC3, MOV10, MPG, MPV17, MRE11, MRPL1, MRPL11, MRPL14, MRPL15, MRPL16, MRPL19, MRPL2, MRPL21, MRPL24, MRPL28, MRPL32, MRPL37, MRPL38, MRPL39, MRPL4, MRPL40, MRPL42, MRPL43, MRPL44, MRPL46, MRPL47, MRPL50, MRPL51, MRPL52, MRPL55, MRPL58, MRPL9, MRPS2, MRPS30, MRPS7, MS4A1, MSL1, MTAP, MTNR1B, MTOR, MTRES1, MTUS2, MUSK, MVD, MYBL2, MYC, MYCBP2, MYD88, MYH10, MYH11, MYH9, MYL1, MYO19, MYO1C, MYOC, MYOD1, N4BP2, NANOG, NAPA, NAT10, NAXD, NCF1, NCK1, NCK2, NCKIPSD, NCOA1, NCOA3, NCOA4, NCOA6, NCOR1, NCOR2, NCSTN, NDE1, NDEL1, NDRG1, NDUFAF8, NECAB2, NEDD4L, NEDD8, NEDD9, NEFM, NETO2, NF2, NFATC1, NFATC2, NFE2L1, NFE2L2, NFKB1, NFKB2, NFKBIA, NFKBIB, NFKBIE, NGFR, NINL, NIP7, NKX2-5, NLRP2, NLRP5, NOP2, NOP56, NOS2, NOTCH2, NPM1, NR1D1, NR1H2, NR1H3, NR1H4, NR1I2, NR1I3, NR2F1, NR2F2, NR3C1, NR4A1, NR4A2, NRDC, NRP1, NSF, NTRK1, NUCLEOLIN, NUDC, NUDT12, NUP214, NUP50, NUP62, NUPR1, NUTM1, NXF1, NXPH2, OCIAD1, ODF2, OFD1, OGT, OIP5, OPRD1, OPRK1, OPRM1, OSGEP, OTUB1, OTUB2, P2RY2, PA2G4, PABPC1, PALLD, PAM, PAN2, PANK4, PAPOLG, PARP1, PASK, PAX2, PCNA, PCSK9, PCYT1B, PDCD10, PDCD6, PDE4DIP, PDGFRA, PDLIM1, PDZRN3, PECR, PEG10, PELI2, PFKM, PGR, PHB2, PHC2, PI4KA, PIAS1, PIAS2, PIAS3, PIAS4, PICALM, PICK1, PIK3CA, PIK3R1, PIK3R2, PIK3R3, PIN1, PIR, PITPNA, PITX2, PKM, PLA2G3, PLAAT4, PLCG1, PLCG2, PLPP1, PLRG1, PLS3, PLSCR1, PLXNA1, PML, PNMA1, PNO1, PNRC1, POLA1, POLR1A, POLR1B, POLR1D, POLR2A, POLR2B, POLR2E, POLR2F, POLR2G, POU2AF1, POU2F1, POU5F1, PPARA, PPARD, PPARG, PPM1A, PPP1CA, PPP1CB, PPP1CC, PPP1R12A, PPP1R13B, PPP1R1A, PPP1R7, PPP2CA, PPP2CB, PPP2R1A, PPP2R2A, PPP3CC, PPT1, PRG2, PRKAA1, PRKAA2, PRKACA, PRKAR1B, PRKAR2A, PRKCA, PRKCD, PRKDC, PRKN, PRMT1, PRPF4, PRPF40B, PRR3, PSMB1, PSMD4, PSTPIP1, PTEN, PTK2, PTK2B, PTPA, PTPMT1, PTPN11, PTPN12, PTPN6, PTPRJ, PTPRK, PTTG1, PUM3, PVRIG, PXN, PYCARD, PYDC2, QKI, QPCT, RAB1A, RAB32, RAB5A, RAB9A, RAE1, RAMP2, RAN, RANBP1, RANBP9, RANGAP1, RANGRF, RAPGEF1, RARA, RARB, RARG, RASA1, RASSF1, RASSF7, RBBP6, RBBP8, RBCK1, RBM18, RBM33, RBM34, RBMS3, RBMX, RBMY1A1, RBPJ, RBPMS, RBSN, RCC1, RCOR1, REL, RELA, RELB, RERE, RGMA, RHEBL1, RHOD, RIGI, RIN3, RINT1, RIPK1, RIPK3, RIT2, RMC1, RNF2, RNF20, RNF216, RNF31, RNF40, RORC, RPA1, RPA2, RPA3, RPL10, RPL10A, RPL13, RPL13A, RPL14, RPL17, RPL18, RPL18A, RPL26, RPL26L1, RPL31, RPL32, RPL6, RPL7, RPL7A, RPL9, RPS15A, RPS16, RPS23, RPS26, RPS27A, RPS3A, RPS4X, RPS5, RPS6KA1, RPS6KA5, RPS6KB1, RPS6KB2, RPS8, RPTOR, RTN4, RTN4IP1, RTN4R, RTRAF, RUNX1, RUNX1T1, RUVBL1, RUVBL2, RXRA, RXRG, SAE1, SAP30, SAT1, SCARF1, SCARF2, SCFD1, SCMH1, SDC4, SDHB, SEC16A, SEC23IP, SEC24C, SEC31A, SELE, SEPHS1, SERPINE1, SET, SETD2, SF1, SFN, SGCA, SGF29, SH2D2A, SH2D4A, SH3GL1, SH3RF1, SHANK3, SHB, SHBG, SHC1, SHC2, SHMT2, SIAH1, SIAH2, SIK2, SIN3A, SIRT2, SIRT6, SKA1, SKAP1, SKI, SKIL, SKP1, SLC25A1, SLC2A4, SLC31A2, SLC3A2, SLC6A3, SLMAP, SMAD1, SMAD2, SMAD3, SMAD4, SMAD5, SMAD7, SMARCA4, SMARCB1, SMARCD1, SMARCD2, SMARCD3, SMC6, SMCHD1, SMN1, SMURF1, SMURF2, SMYD3, SNAP29, SNCA, SNCAIP, SND1, SNRNP40, SNTA1, SNW1, SOCS1, SORBS2, SORBS3, SORT1, SOS1, SOS2, SOSTDC1, SOX2, SP1, SP100, SPAG5, SPATA24, SPC25, SPEN, SPP1, SPRY2, SPTAN1, SRA1, SRC, SREBF1, SREBF2, SRF, SRP14, SRP9, SRPK1, SRPK2, SRSF4, SSC5D, SSX4, STAM2, STAMBP, STAT1, STAT3, STAT5A, STAT5B, STIM1, STK11, STK3, STK38, STOML2, STRN4, STX11, STX12, STX18, STX1A, STX3, STX4, STX5, STX6, STX7, SUGT1, SUMO1, SUSD4, SUZ12, SVIL, SYK, SYN1, SYNCRIP, SYP, TAB2, TACC1, TACC3, TADA2A, TAF11, TAF13, TAF1B, TAGLN2, TALDO1, TANK, TAP1, TARDBP, TBC1D23, TBK1, TBL1X, TBL1XR1, TBP, TBX2, TBX5, TCEAL1, TCERG1, TCF19, TCF4, TCL1A, TCL1B, TCTN2, TDG, TELO2, TENT4B, TENT5A, TERF1, TF, TFAP2B, TFCP2, TFDP3, TFG, TFIP11, TGFB1, TGFB1I1, TGFBR2, TGOLN2, THAP11, THAP7, THBS1, THG1L, THRA, THRB, TICAM1, TICAM2, TINF2, TIRAP, TK1, TLE1, TLR2, TLR3, TLR4, TMEM120A, TMEM17, TMEM216, TMEM25, TMEM63B, TMEM97, TMSB4X, TNF, TNFAIP3, TNFSF11, TNIK, TNIP2, TNK2, TNNT1, TNS2, TOLLIP, TP53, TP53BP2, TP53RK, TP63, TPD52L2, TPM1, TPP1, TPX2, TRAF1, TRAF2, TRAF3, TRAF4, TRAF5, TRAF6, TRAM1, TRAP1, TRIM11, TRIM23, TRIM25, TRIM26, TRIM27, TRIM28, TRIM38, TRIM5, TRIM62, TRIM8, TRIM9, TRIP4, TRMT2A, TRPM7, TRRAP, TSC22D4, TSG101, TSLIG3B, TSNARE1, TSR1, TTC5, TTF1, TUBA1A, TUBA1C, TUBA3C, TUBGCP4, TUT7, TXNIP, TXNRD1, TYK2, U2AF2, UAP1, UBA1, UBA2, UBAC1, UBAP2L, UBC, UBE2D1, UBE2D2, UBE2D3, UBE2D4, UBE2E3, UBE2I, UBE2J2, UBE2L6, UBE2N, UBE2S, UBE3A, UBE3C, UBL4A, UBL5, UBN1, UBQLN1, UBQLN4, UBXN11, UBXN4, UBXN6, UFM1, UPF1, UPF2, UROS, USHBP1, USP13, USP15, USP19, USP24, USP39, USP44, USP7, VAMP1, VAMP2, VAMP4, VAMP7, VAPA, VAV1, VCAM1, VCL, VCP, VDR, VEGFA, VEGFC, VEGFD, VHL, VIPR1, VKORC1, VPS35L, VPS50, VPS51, VPS52, VTN, WAC, WARS1, WAS, WDFY3, WIPF1, WNT4, WWP1, WWP2, XAF1, XPO1, XRCC3, YBX1, YBX3, YES1, YIPF2, YJU2, YWHAB, YWHAE, YWHAG, YWHAQ, YY1, ZACN, ZBTB1, ZBTB16, ZBTB7A, ZC3H13, ZDHHC17, ZFHX3, ZFP41, ZMAT3, ZMPSTE24, ZNF175, ZNF24, ZNF446, ZNF451, ZNF490, ZNF74, ZPBP2, ZSCAN21, ZSCAN26, ZWINT, ZYX
